Source: Rummagene, which extracts columns of genes from supplementary tables. Genes are given as human symbols even where the study used another organism, and not in the table's order.

Genes (77): ACAD8, ACADM, ADAMTS17, AIP, ALK, APC, ATM, ATR, BAG3, BAP1, BARD1, BLM, BRCA1, BRCA2, C2CD3, CD96, CDH1, CDK4, CDKN2A, CHEK2, DSP, EPHB2, ERCC2, FAH, FANCE, FANCL, FANCM, FRAS1, GFM1, KDR, KIF1B, KLF11, LYST, MC1R, MRE11, MSH2, MSH6, MSR1, MUTYH, NBN, NF1, OTOF, OXCT1, PALB2, PALLD, PCDH15, PDE11A, PDGFRA, PLEC, PMS2, POLE, PTCH1, PTCH2, PTEN, RAD50, RAD51C, RET, RHBDF2, RNASEL, RSPO1, RTEL1, SBDS, SDHA, SLX4, SMARCB1, SMPD1, SPTAN1, TMC6, TMEM127, TRIOBP, TSC2, TTN, WAS, WRN, WT1, XPC, XRCC3
Column: Table_1.DOCX-0-Gene
Caption: moderate risk (ATM, CHEK2, RAD51C, PALB2) and genes with no risk defined to date (**Supplementary Table 1**)  Variants with unknown clínical significance detected  Click here for additional data file

Genes (14): ATM, BRCA1, BRCA2, CDKN2A, DCLRE1C, FANCM, MLH3, MSH2, MSH6, MUTYH, PALB2, PDE11A, PDGFB, WRN
Column: fonc-09-01429.nxml--Gene
Caption: 3 of these genes, however, are currently suggested as reportable by the ACMG (26) (**Table 4**)  Hereditary syndromes associated with the pathogenic variants detected in 222 individualsATMBRCA1BRCA2CDKN2ADCLRE1CFANCMMLH3MSH2MSH6MUTYHPALB2PDE11APDGFBWRN

Paper: PMC6933010
